Paper: PMC3683364
Gene lists read by software from the paper's tables and supplementary files (Rummagene). Names were converted to human gene symbols, whatever the organism studied; row order is not kept.

Column: NIHMS464887-supplement-5.xls-suppTableInduced_txt-Gene
Caption: in each of our samples using MISO18, a Bayesian framework for calculating isoform ratios (**Supplementary Table 4**)
Genes (507): ABTB2, ACOD1, ACP3, ACSL1, ADAP2, ADAR, ADGRG6, ADORA2A, AFF1, AFTPH, AGO3, AIDA, AIM2, ALCAM, ALPK2, ANKRD17, ANKRD33B, ANXA7, AOAH, ARF4, ARG2, ARHGEF3, ARID5B, ARL5C, ARMC8, ARMCX6, ASCC3, ATF3, ATM, AZI2, B3GNT2, B4GALT5, BATF, BATF2, BBX, BCL9, BFAR, BLNK, BST2, CALCRL, CAMLG, CARHSP1, CASP1, CASP7, CAV1, CCDC25, CCDC86, CCL17, CCL2, CCL22, CCL3, CCL4, CCL5, CCL7, CCND2, CCNG2, CCR7, CCRL2, CD14, CD180, CD200, CD274, CD38, CD40, CD47, CD69, CD72, CD80, CD83, CD86, CDK6, CDKN1A, CDYL, CEMIP2, CEPT1, CERS6, CFB, CFLAR, CH25H, CHAC2, CHD1, CITED2, CLEC4D, CLEC4E, CLIC4, CMPK2, CMTR1, COL27A1, CP, CPD, CPEB4, CRLF3, CSF1, CSRNP1, CX3CL1, CXCL1, CXCL10, CXCL16, CXCL2, CXCL3, DAAM1, DAXX, DCBLD2, DCK, DCUN1D3, DDX60, DENND3, DENND5A, DHX58, DLGAP4, DNAJB6, DNAJC13, DTX3L, DUSP16, DUSP2, EBI3, EDN1, EEIG2, EHD1, EHD4, EIF2AK2, ELL2, EPSTI1, EREG, ETNK1, ETS2, ETV3, EXT1, F10, FABP3, FGL2, FILIP1L, FLNB, FNBP1L, FNDC3A, FPR1, FPR2, FRMD4A, FRMD4B, FSCN1, FURIN, FZD5, GADD45B, GBP2, GBP3, GBP4, GBP5, GBP6, GCA, GCNT2, GEM, GMPPB, GNA13, GNB4, GOLGA3, GPD2, GPR141, GPR84, GTPBP2, H1-0, H3-3B, HBEGF, HCAR2, HCK, HDC, HERC6, HIF1A, HIVEP3, HK2, HK3, HTRA4, IER3, IFI35, IFI44, IFIH1, IFIT1, IFIT2, IFIT3, IFITM3, IFNB1, IKZF1, IL10RA, IL12B, IL12RB2, IL15, IL15RA, IL1A, IL1B, IL1RN, IL23A, IL27, IL2RA, IL6, INHBA, INPP5B, INTU, IQCJ, IQSEC2, IRAK2, IRAK3, IRF1, IRF7, IRF8, IRF9, IRGM, ISG15, ITGA4, ITGA5, ITGAV, JAG1, JAK2, KAT2B, KATNA1, KDM4A, KLF6, KLF8, KLRK1, KPNA3, KTN1, KYNU, LAP3, LARP1, LCN2, LCP2, LGALS3BP, LGALS9, LMO4, LNPEP, LPAR1, LRCH1, LRRC32, LRRK2, LY6S, LYRM1, LZTFL1, MAF, MALT1, MAP2K1, MAP3K8, MAPKAPK2, MARCKSL1, MAX, MDFIC, MDM2, MED13, MERTK, MET, MIER3, MITD1, MITF, MLKL, MMP13, MMP14, MMP25, MOV10, MPP1, MTDH, MTHFR, MTMR14, MTMR7, MTPN, MTUS1, MX1, MX2, MXD1, MYD88, NAA25, NAMPT, NCOA7, NDRG1, NFKB1, NFKB2, NFKBIA, NFKBIB, NFKBIZ, NIBAN1, NLRC5, NLRP3, NMI, NOD2, NOTCH2, NPY, NRP2, NSD3, NT5C3A, NUB1, OAS2, OAS3, OASL, OLR1, OPTN, OSGIN2, P2RY14, P4HA1, PALLD, PALM2AKAP2, PARP10, PARP14, PARP8, PARP9, PCDH7, PCGF5, PDE4B, PDE7B, PDZK1IP1, PELI1, PENK, PFKP, PHF11, PI4K2A, PIK3AP1, PIK3R5, PIM1, PLA1A, PLAAT3, PLAGL2, PLEK, PLEKHF2, PLK2, PLPP3, PNP, PPA1, PPFIA1, PPP1R15A, PPP1R15B, PPP4R2, PRKX, PROCR, PRPF38A, PSMB10, PSMB9, PSME2, PTCH1, PTGS2, PTPRJ, PTTG1, PTX3, PVR, PYHIN1, RAB12, RAB20, RAB21, RAB22A, RAB32, RAB8B, RALGDS, RANBP2, RAP1B, RAP2C, RAPGEF2, RARS1, RASA4, RASGEF1B, RBM43, RBM7, RBMS2, REL, RFFL, RGL1, RGS1, RHBDF2, RHOB, RIGI, RILPL2, RIN2, RIOX2, RIPK2, RND1, RND3, RNF114, RNF19B, RNF31, RPS6KA2, RSAD2, RTP4, SAMD9L, SAMHD1, SBDS, SCAF11, SCO1, SDC4, SEC24B, SERPINB2, SERPINB9, SETDB2, SIPA1L1, SKIL, SLAMF7, SLC11A2, SLC12A6, SLC15A3, SLC16A10, SLC23A2, SLC25A25, SLC2A6, SLC30A4, SLC39A2, SLC3A2, SLC49A3, SLC49A4, SLC7A11, SLC7A2, SLC7A8, SLC9D1, SLCO3A1, SLFN12, SLFN5, SLPI, SMG7, SNX10, SOCS3, SOCS7, SOD2, SP100, SP110, SP140, SPRED1, SRGN, ST3GAL1, ST3GAL5, ST3GAL6, ST8SIA4, STARD3, STAT1, STAT2, STAT3, STAT5A, STXBP1, SYNE2, TAGAP, TANK, TAPBP, TAPBPL, TARM1, TCF4, TDRD7, TENT2, TENT4A, TENT5A, TENT5C, TET2, TFG, TGM2, TIMP1, TIPARP, TLE3, TLK2, TLR1, TLR6, TLR7, TMCC3, TMEM106A, TMEM140, TMEM39A, TMOD3, TNF, TNFAIP2, TNFAIP3, TNFRSF1B, TNFSF15, TNFSF4, TNFSF8, TNFSF9, TNIP1, TNS3, TOR1AIP1, TOR1AIP2, TOR3A, TPR, TRA2A, TRAF1, TRAFD1, TREX1, TRIM25, TRIM26, TRIM34, TRIM5, TTC39C, TUT7, UBA7, UBE2L6, UBR4, UBXN2A, UNC93A, UPP1, USP12, USP18, USP25, USP42, VCAM1, VCAN, VCPIP1, VPS54, WARS1, WDR37, XAF1, XRN1, ZBP1, ZC3H12A, ZC3H12C, ZC3HAV1, ZCCHC2, ZDHHC21, ZFP36, ZHX2, ZNFX1, ZUP1

Column: NIHMS464887-supplement-3.xls-suppTableHighExp_txt-Gene
Caption: libraries (Supplementary Table 1). We estimated expression levels for all UCSC-annotated genes using RSEM14 (**Supplementary Table 2, SI**)
Genes (461): ACAD9, ACOD1, ACSL1, ACTB, ACTG1, ACTR2, ADGRE1, AKAP13, ALAS1, ALDOA, ALOX5AP, ANXA1, ANXA2, ANXA3, ANXA4, ANXA5, AP2M1, ARF1, ARHGDIB, ARHGEF3, ARL5C, ARL6IP1, ARPC1B, ARPC3, ASAH1, ASS1, ATOX1, ATP5F1C, ATP5MC2, ATP5MG, ATP5PD, ATP5PF, ATP5PO, ATP6AP1, ATP6AP2, ATP6V0B, ATP6V0C, ATP6V0D2, ATP6V0E1, ATP6V1D, ATP6V1E1, ATP6V1F, ATP6V1G1, B2M, BCAP31, BCL2L1, BHLHE40, BTF3, BTG1, BZW1, C1QB, C5AR1, CALM2, CANX, CAPG, CAPZA1, CAPZA2, CCL17, CCL2, CCL22, CCL3, CCL4, CCL5, CCL7, CCR1, CCR7, CCRL2, CCT5, CD14, CD274, CD38, CD40, CD44, CD48, CD52, CD53, CD63, CD68, CD69, CD74, CD80, CD82, CD86, CD9, CDC42, CDKN1A, CFL1, CFLAR, CFP, CHMP2A, CIAO2A, CISH, CLEC4D, CLEC4E, CLEC6A, CLEC7A, CLIC1, CNBP, CNDP2, COPZ1, CORO1A, COX4I1, COX6B1, COX6C, COX7A2L, CRIP1, CSDE1, CSF2RB, CSTB, CTSA, CTSB, CTSC, CTSD, CTSL, CTSS, CTSZ, CXCL1, CXCL10, CXCL2, CXCL3, CYB5A, CYBA, CYBB, DAB2, DAD1, DAZAP2, DLD, DPEP2, DSTN, ECH1, EEF1A1, EEF1G, EEF2, EHD1, EIF3E, EIF3K, EIF4A1, EIF4G2, ELOC, EMC2, EMP3, ENO1, ERH, ESD, ETFB, EVI2A, F10, FABP5, FAS, FAU, FCER1G, FCGR2B, FIS1, FLRT3, FPR1, FPR2, FTH1, FXYD5, GABARAP, GBP2, GHITM, GLIPR1, GLIPR2, GLRX, GPNMB, GPR84, GPX4, GRN, GSTM1, GTF2B, GYG1, H1-0, H2AZ2, H3-3A, H3-3B, HCAR2, HMGB1, HNRNPA2B1, HNRNPC, HNRNPF, HNRNPK, HPRT1, HSP90AB1, HSP90B1, HSPA5, HSPA8, ID2, IDH1, IDI1, IFIT1, IFIT2, IFITM2, IFITM3, IFNB1, IGSF6, IL12B, IL1A, IL1B, IL1R2, IL1RN, IL23A, IL2RG, IL6, INHBA, IQGAP1, ISG15, ITGAM, ITGB2, JPT1, LAMP2, LAMTOR3, LAPTM5, LCP1, LCP2, LDHA, LGALS1, LGALS3, LGALS3BP, LGALS9, LGMN, LILRB3, LILRB4, LIPA, LITAF, LPL, LRPAP1, LSP1, LY6E, LY86, M6PR, MAP1LC3B, MBNL1, MDH1, MGST1, MMP12, MMP13, MMP8, MORF4L2, MPC1, MPP1, MRPL42, MSN, MSR1, MT-CO2, MT-CYB, MT-ND4, MYL12B, MYL6, MYO1F, NACA, NAPSA, NCK1, NFE2L2, NFKBIZ, NME2, NPC2, NPM1, NR2F6, NUPR1, OASL, OAZ1, P2RY14, PCNA, PDIA6, PF4, PFDN5, PFKP, PGD, PGK1, PIGQ, PILRA, PKM, PLA2G7, PLAUR, PLD3, PLD4, PLEK, PLIN2, PLK2, PLP2, PLSCR1, POLR2G, POMP, PPIA, PPIB, PRDX1, PRDX2, PRDX5, PRDX6, PRR13, PSAP, PSMA1, PSMA2, PSMA3, PSMA4, PSMA5, PSMA6, PSMB1, PSMB2, PSMB3, PSMB6, PSMC4, PSMD14, PSME1, PSME2, PTAFR, PTGES3, PTGS1, PTGS2, PTP4A2, PTPRC, RAB8B, RAC2, RACK1, RASGEF1B, RASSF4, RBM3, RBM7, RGS1, RNH1, RPL10, RPL10A, RPL11, RPL14, RPL15, RPL17, RPL18A, RPL19, RPL23, RPL23A, RPL24, RPL26, RPL27, RPL28, RPL3, RPL30, RPL32, RPL34, RPL35, RPL37A, RPL4, RPL41, RPL6, RPL7, RPL7A, RPL8, RPL9, RPLP0, RPS11, RPS13, RPS14, RPS15, RPS16, RPS17, RPS18, RPS19, RPS20, RPS24, RPS25, RPS26, RPS27, RPS27A, RPS27L, RPS29, RPS3, RPS3A, RPS5, RPS6, RPS7, RPS8, RPS9, RPSA, RSAD2, RSU1, RTP4, S100A1, S100A10, S100A11, SAMSN1, SARNP, SAT1, SBDS, SCPEP1, SDC4, SDCBP, SDHA, SDHD, SEC11A, SEC13, SELENOK, SERPINB2, SH3BGRL, SH3BGRL3, SHISA5, SKAP2, SLAMF7, SLC25A5, SLC2A6, SLC7A11, SNAP23, SNX2, SP140, SPP1, SRGN, SRP14, SRSF5, STMN1, SUB1, SUMO1, SUMO2, TAGLN2, TALDO1, TANK, TARM1, TBXAS1, TCP1, TECR, TFEC, TGIF1, THBS1, TLR2, TMA7, TMBIM6, TMEM176B, TMEM39A, TMEM50A, TMSB10, TMSB4X, TNF, TNFAIP2, TNFAIP3, TNFSF15, TNFSF4, TNFSF9, TNIP3, TPM3, TRAF1, TREM2, TREX1, TSPAN31, TUBA1A, TUBA1B, TUBA1C, TUBB6, TXN, TYROBP, UBA52, UBB, UBC, UBE2L6, UPP1, UQCRB, UQCRH, USP18, VAMP8, VDAC3, VPS28, VPS29, VPS35, WDR1, YWHAE
